Paper: PMC8455606
Gene lists read by software from the paper's tables and supplementary files (Rummagene). Names were converted to human gene symbols, whatever the organism studied; row order is not kept.

Column: 41467_2021_25725_MOESM6_ESM.xlsx-Sheet1-Member_s
Caption: then calculated based on these two vectors. We used a correlation coefficient threshold of 0.**4**  Supplementary Data 4
Genes (115): PTPRC, CD44, PLVAP, SST, STMN1, GCG, ACTA2, PDGFRB, CX3CR1, CDH5, CCL3, KRT84, GDF10, FCER1A, EDNRB, SELPLG, TOP2A, JAG1, FLT3, HOXB6, C1QA, CD4, CHODL, CHCHD10, SFTPA1, KRT19, TFRC, TCF21, TGM2, NKG7, DCX, PODXL, DKK3, ARHGAP42, PLAC8, CD8B, PROX1, SLC7A10, VPREB1, MOG, DKK2, CXCR6, DNTT, KRT10, CD3E, CSF3R, ALDH1L1, KDR, EPCAM, CSF1R, PDGFRA, SCARA5, ADGRE1, CD3G, LGR5, MUC5B, PECAM1, CALCA, LTF, AMY2B, SLC6A2, IRF8, ATN1, TNNI3, KIT, ZBTB7B, ITGAX, ESAM, SCGB1A1, KCNE1, TRPC6, FABP4, CD14, CD74, MYH11, PPY, ZAP70, CD19, SLC17A7, ALB, FGF18, MKI67, PAX7, AHNAK, CD79A, ITGAM, KRT8, GAD1, MRC1, MSLN, VIM, DDR2, FOXJ1, NFE2L2, NPPA, HOXB13, COL1A1, HHIP, SOX9, IGFBP7, CD48, DES, PAX5, VCAM1, BPGM, CD68, NPR3, EHD3, KRT14, BMX, MARCO, DCN, SERPINF1, KRT5, CLIC5

Column: 41467_2021_25725_MOESM6_ESM.xlsx-Sheet1-Unnamed_9
Caption: then calculated based on these two vectors. We used a correlation coefficient threshold of 0.**4**  Supplementary Data 4
Genes (117): CD79B, FGFR4, MAFB, WT1, MUC5AC, KLRD1, CD34, KRT19, CD24, CD86, FGF18, ACTA2, PDPN, CNN1, KLF1, CDH1, DLX1, CAMP, CD68, RELN, PAX3, CCDC78, AGER, SCGB3A2, ARG1, VIM, GPIHBP1, CD8A, RUNX3, CD248, PDGFRB, FLT4, KIT, GZMA, ITGAM, ITGAX, TTR, KCNA1, PI16, CD3G, MPEG1, FLT3, CDH5, CLDN5, COL1A2, SCNN1A, ATP2A1, CHGA, BST2, MKI67, CD79A, PECAM1, CLEC4F, JAG1, SFTPB, KRT36, CD19, CXCR2, MRC1, SLC1A3, KRT20, PRG4, SBSN, THY1, AMIGO2, F13A1, HNF1B, UPK3A, CD14, KRT8, CD8B, IL2RB, CPA1, GJA5, MYL7, ADGRG1, ICAM1, RSPO1, FPR2, ATOH1, CXCR4, COL3A1, DCLK1, GYPA, CDC20, RAG1, NRP1, COL1A1, FN1, FCER1A, CD3D, LST1, NEUROD6, CD3E, MS4A2, HHEX, CSF1R, MCAM, MYOD1, FCER1G, MAG, ESR1, KRT18, KRT5, P2RY12, KRT10, PAX5, TOP2A, CCR2, PTPRC, CD4, SUSD5, HIGD1B, C1QC, STMN1, PGLYRP1, NOTCH1

Column: 41467_2021_25725_MOESM6_ESM.xlsx-Sheet1-Unnamed_10
Caption: then calculated based on these two vectors. We used a correlation coefficient threshold of 0.**4**  Supplementary Data 4
Genes (110): ADGRE1, SFTPC, KRT15, CERS1, CCNA2, C1QA, BMX, CHCHD10, FOXJ1, CCK, NBL1, CHAD, KRT14, CYP11A1, VWF, CD300C, AQP4, SLC38A5, CD4, HOXC13, COL8A1, CD3E, MPEG1, CD3G, TREML1, KRT7, TYROBP, CSPG4, ENTPD2, CD24, RAG1, SBSN, UPK1B, PTF1A, CALB1, ALDH1A3, SLC2A2, VEGFC, VTN, TMEM119, SLCO1C1, PRX, LY6S, SCARA5, TREML4, EFNB2, ASPN, CD68, MAB21L1, COL1A1, KRT19, UPK3B, CD79B, CHGB, DLX2, PDX1, SCGB1A1, TAGLN, SLN, CDH19, CSF3R, MKI67, CD19, PTPRC, ATOH1, TOP2A, PDPN, CD74, CD48, LCN2, SLC16A1, SLC26A3, CALCR, LAT, TAS1R1, MRC1, CD93, KDR, CXCR2, MME, PDZK1IP1, APOA1, CD8A, CD86, CD34, ALAS2, MYOD1, BGN, SPDEF, PGR, NKG7, STMN1, C1QB, TEK, CDH5, CAV1, CD3D, KRT17, RAG2, TFF2, RESP18, MS4A1, MMRN1, MARCO, PDGFRB, AQP2, CTSG, DAPL1, CSF1R, ACTA2

Column: 41467_2021_25725_MOESM6_ESM.xlsx-Sheet1-Unnamed_11
Caption: then calculated based on these two vectors. We used a correlation coefficient threshold of 0.**4**  Supplementary Data 4
Genes (59): TYROBP, PECAM1, CD3D, CDCA3, LAT, PTPRC, VCAM1, ITGAX, PDGFRA, ITGB2, STMN1, CCKAR, ASCL1, MYF5, CLEC10A, CD68, S100A8, CD19, RAG1, ESM1, VIM, OCLN, IRF7, GZMA, NKX6-1, CD8B, S100A11, NR1D1, SPDEF, HIF1A, SYP, RAG2, KRT20, TREM2, CD14, CCNA2, NEUROG3, SFTPD, LCK, A2M, CXCR6, TLR7, FLT3, CD3G, NCR1, LY6S, TCF21, EDN1, MS4A1, KRT14, CD6, GRHL3, LY6D, TAS1R3, CAMP, OIT3, MS4A7, CD163, ITGAM

Column: 41467_2021_25725_MOESM6_ESM.xlsx-Sheet1-Unnamed_12
Caption: then calculated based on these two vectors. We used a correlation coefficient threshold of 0.**4**  Supplementary Data 4
Genes (42): P2RX7, FLT4, CD22, MS4A1, ETV5, LTB, COL1A2, ITGAX, CD68, TMEM100, MARCO, CD69, PDX1, AHNAK, VWF, MKI67, CX3CR1, THY1, CD14, PDGFRB, LCK, CSF1R, HES5, CCR2, CD74, PPY, CYP2E1, CDCA3, CD8A, PGLYRP1, ADGRE1, CD34, KRT5, VCAM1, CHCHD10, GZMA, CD19, IRF8, PROCR, EHD3, KRT15, RAG2

Column: 41467_2021_25725_MOESM6_ESM.xlsx-Sheet1-Unnamed_13
Caption: then calculated based on these two vectors. We used a correlation coefficient threshold of 0.**4**  Supplementary Data 4
Genes (20): GLUL, DCN, CD74, ITGAM, ICOS, MUC1, CD14, KLRK1, PLD4, ITGA7, MAFA, STMN1, LTB, DNTT, MRC1, PTPRC, IRF8, KRT5, ID1, CSF1

Column: 41467_2021_25725_MOESM6_ESM.xlsx-Sheet1-Unnamed_14
Caption: then calculated based on these two vectors. We used a correlation coefficient threshold of 0.**4**  Supplementary Data 4
Genes (11): PRSS53, GSN, CD74, OAT, CX3CR1, SDC4, CD3G, CSF1R, RORA, ID2, CD68

Column: 41467_2021_25725_MOESM6_ESM.xlsx-Sheet1-Unnamed_15
Caption: then calculated based on these two vectors. We used a correlation coefficient threshold of 0.**4**  Supplementary Data 4
Genes (9): MRC1, CD34, NR1D1, FOS, NCR1, CD14, GATA3, CSF1R, VIM

Column: 41467_2021_25725_MOESM6_ESM.xlsx-Sheet1-Unnamed_16
Caption: then calculated based on these two vectors. We used a correlation coefficient threshold of 0.**4**  Supplementary Data 4
Genes (5): IGFBP2, ITGB1, NCR1, ELN, TBX21

Column: 41467_2021_25725_MOESM6_ESM.xlsx-Sheet1-Unnamed_17
Caption: then calculated based on these two vectors. We used a correlation coefficient threshold of 0.**4**  Supplementary Data 4
Genes (5): IGFBP4, FN1, PCK1, IFNG, CXCR4
